Source: Rummagene, which extracts columns of genes from supplementary tables. Genes are given as human symbols even where the study used another organism, and not in the table's order.

Genes (11): CD14, CD19, CD274, CD4, CD63, CD8A, CEACAM8, FUT4, PTPRC, S100A9, SELL
Column: cells-14-00111.nxml-Table_1-Antigen

Paper: PMC11763622
